Paper: PMC11913892
Source: Rummagene, which extracts columns of genes from supplementary tables. Genes are given as human symbols even where the study used another organism, and not in the table's order.

Column: JEX2-4-e70039.nxml--Unnamed_0
Genes (7): ENO2, G6PD, HK2, ME1, PKM, SLC16A3, SLC2A1

Column: JEX2-4-e70039.nxml--Antibody
Genes (8): BSG, EGFR, FAP, GAPDH, NEU1, PKM, UGP2, VEGFA

Column: JEX2-4-e70039.nxml-TABLE_1-UniProt_accession_number
Genes (17): CDC42, CUL1, EGFR, FN1, GNB1, GRB2, GSTO1, HDAC1, LAMA3, MAPK1, MET, NRAS, PRKACA, RHOA, ROCK2, SKP1, TGFB1

Column: JEX2-4-e70039.nxml-TABLE_2-Gene_name
Genes (47): ACSL4, ADSL, ADSS2, AGL, AKR1A1, AKR1C3, ALDH9A1, ALDOC, ASL, ATP5F1B, B4GALT5, BPNT1, CMBL, CNDP2, EPRS1, FDPS, GFUS, GLUL, GMDS, GOT1, HEXA, HPRT1, HSD17B4, IMPA1, LAMA3, LAP3, MDH2, MTAP, NAMPT, NAPRT, PAFAH1B3, PDXK, PFKM, PFKP, PGM1, PGM2, PHGDH, PNP, POLR2H, PPAT, PPCS, PRPS1, PSAT1, RPN1, SDHD, SMS, UGP2

Column: JEX2-4-e70039.nxml-TABLE_3-Gene_name
Genes (10): BCL2, CAPN1, CUL1, EIF2S1, P4HB, PDIA6, RPN1, SEC23A, SEC24C, TXNDC5

Column: JEX2-4-e70039.nxml-TABLE_4-Gene_name
Genes (14): BAG2, CAPN1, CUL1, DNAJA1, DNAJA2, EIF2S1, HYOU1, P4HB, PDIA6, RPN1, SEC23A, SEC24C, SKP1, TXNDC5

Column: JEX2-4-e70039.nxml-TABLE_5-Gene_name
Genes (9): DDX42, DDX5, DHX15, NCBP1, PRPF19, PRPF8, RBMXL1, SF3B1, SRSF1

Column: JEX2-4-e70039.nxml-TABLE_6-Gene_name
Genes (7): ARCN1, COPA, COPE, COPZ1, SEC23A, USO1, YKT6

Column: JEX2-4-e70039.nxml-TABLE_7-Gene_name
Genes (15): EIF2A, EIF2S1, EIF2S2, EIF2S3, EIF3C, EIF3H, RPL12, RPL30, RPN1, RPS12, RPS13, RPS2, RPS4X, RPS5, RPS6

Column: JEX2-4-e70039.nxml-TABLE_8-Gene_name
Genes (8): CHMP2A, CHMP2B, CHMP5, SNF8, VPS25, VPS28, VPS36, VPS37B

Column: JEX2-4-e70039.nxml-TABLE_9-Gene_name
Genes (9): RPL12, RPL30, RPL7A, RPS12, RPS13, RPS2, RPS4X, RPS5, RPS6
